Source: Rummagene, which extracts columns of genes from supplementary tables. Genes are given as human symbols even where the study used another organism, and not in the table's order.

Genes (5): KEAP1, SUMO3, PML, SUMO2, RNF4
Column: v1.xml--siRNA_SMARTpool

Paper: PMC5699968
